Gene lists read by software from the paper's tables and supplementary files (Rummagene). Names were converted to human gene symbols, whatever the organism studied; row order is not kept.

Genes (13): ADAM9, CAMSAP1, CHST6, GNA13, IRS2, LARP6, PIK3CD, PLK2, PLXNB2, RPL27A, SDC2, SLC7A5, THAP6
Column: pone.0056824.s005.docx-0-Me665_1
Caption: melanoma cell line, evidenced 14 and 12 common genes for Me665/1 and A375M, respectively (**Table S1**)  Identification of miR-126&126* direct target genes validated by microarray among those reported by Target Scan. These lists represent the intersections of miR-126&126* direct target genes validated by microarray among those reported by Target Scan as putative miR-126-3p targets. Genes highlighted in red are shared by Me665/1 and A375M melanoma cell lines. Genes in bold derive from the list reported by Target Scan of targets conserved across most mammals.(DOCX)  Click here for additional data file

Genes (12): ADAM9, C5orf47, EFHD2, FBXO33, GNA13, IRS1, LNPK, RPL27A, SLC7A5, SOX2, SPRED1, VPS53
Column: pone.0056824.s005.docx-1-A375M

Genes (28): ADCY9, CAMK2B, CAMK2D, DCT, DVL3, EDN1, EDNRB, EP300, FZD1, FZD3, FZD5, GNAI2, GNAQ, GNAS, HRAS, KIT, LEF1, MAPK3, MC1R, MITF, PLCB1, PLCB2, TCF7, TYRP1, WNT1, WNT11, WNT6, WNT9A
Column: pone.0056824.s007.docx-0-Gene_Symbol
Caption: results of Me665/1 cells showed the involvement of the “Melanogenesis” pathway (Figure S4 and **Table S3**)  Melanogenesis. Results of Me665/1 melanoma cell line transduced with miR-126&126* compared with controls. This list of differentially expressed genes derives from KEGG “Melanogenesis”. The differential gene expression is obtained as log2 of the ratio between miR-126&126* and control cells. Up- and down-regulated genes correspond to >2 and < 2, respectively.(DOCX)  Click here for additional data file

Genes (85): ACVR1C, APC2, AXIN2, BAX, BID, CASP8, CBLB, CCNA1, CCNE2, CDC42, CDKN1A, CEBPA, COL4A1, COL4A6, CTBP1, CTNNA3, CYCS, DAPK2, DVL3, E2F3, EGLN3, EP300, EPAS1, ERBB2, ETS1, FAS, FGF1, FGF13, FGF16, FGFR1, FGFR3, FN1, FZD1, FZD3, FZD5, GLI1, GLI2, HGF, HRAS, HSP90AB1, IL6, ITGB1, JAK1, KIT, LAMA1, LAMA3, LAMA4, LAMB3, LAMB4, LEF1, MAPK3, MAPK9, MECOM, MET, MITF, MMP1, MMP2, PDGFRA, PDGFRB, PIAS2, PIK3CD, PIK3CG, PLCG2, PLD1, PPARG, RAC2, RALB, RARB, RASSF1, RASSF5, RB1, RUNX1T1, RXRA, RXRB, SMO, STK4, SUFU, TCF7, TGFA, TGFBR3, TPM3, WNT1, WNT11, WNT6, WNT9A
Column: pone.0056824.s006.docx-0-Gene_Symbol
Caption: in cancer” and specifically modulated in A375M and/or Me665/1 melanoma cell lines are listed (**Table S2**)  Pathways in cancer. Results of Me665/1 and A375M melanoma cell lines transduced with miR-126&126* compared with controls. This list of differentially expressed genes derives from KEGG “Pathways in cancer”. The differential gene expression is obtained as log2 of the ratio between miR-126&126* and control cells. Up- and down-regulated genes correspond to >2 and < 2, respectively.(DOCX)  Click here for additional data file

Genes (68): ACVR1C, AKT2, APC2, AR, BIRC3, CCNA1, CCND1, CCNE1, CCNE2, CDC42, CDKN2A, CEBPA, CSF2RA, CTBP1, CXCL8, DAPK1, E2F1, E2F2, EGF, ETS1, FGF1, FGF12, FGF13, FGF14, FGFR1, FGFR3, FOS, FZD5, FZD7, FZD8, FZD9, GRB2, HRAS, HSP90AA1, IGF1R, JUN, JUP, KITLG, KLK3, LAMA2, LAMA3, LAMA5, LAMC2, MAX, MITF, MMP1, MYC, NOS2, PIK3R3, PPARG, PPARGC1B, PRKCA, RAC2, RUNX1T1, RXRA, SLC2A1, SMAD2, SMAD3, STK4, TGFB2, TGFB3, TPM3, TRAF1, VEGFA, VHL, WNT11, WNT4, WNT6
Column: pone.0056824.s006.docx-0-Gene_Symbol_1

Paper: PMC3578857
